Paper: PMC7889551
Source: Rummagene, which extracts columns of genes from supplementary tables. Genes are given as human symbols even where the study used another organism, and not in the table's order.

Column: 439_2020_2222_MOESM4_ESM.xlsx-Sheet1-Gene
Caption: Supplementary file4 (XLSX 320 kb)
Genes (127): ABCB11, ADAMTSL1, ADCY5, AMZ1, ANK1, ANXA9, APOA5, APOB, ATAD2B, ATG7, ATP1B1, ATXN2, BRCA2, BUD13, C1orf167, CABCOCO1, CABLES1, CELSR2, CENPW, CETP, CLEC2D, CMIP, COL2A1, COLGALT2, CSMD1, DAB2IP, DAGLA, DCP2, DENND1A, DENND4A, DOCK3, DOCK7, E2F3, EFEMP1, EYA2, FADS1, FGF12, FOSL2, FTO, GALNT2, GATAD2A, GCKR, GLIS3, GNA12, GPN1, GUCY1A1, HFE, HHIP, HSPB7, HTRA1, IGF1, ILF3, INPP5D, INSR, IPO9, IQSEC1, KANK2, KCNJ16, L3MBTL3, LARGE1, LDLR, LIN28B, LINGO1, LMOD1, LOXL1, LPL, MAFF, MAP3K1, MAU2, MCC, MECOM, MET, MIER3, MRAS, MSL2, MTOR, MYRF, NECTIN2, NEIL2, NEO1, NMU, NRXN3, PARD3B, PCSK9, PDE10A, PEPD, PGAP3, PLA2G6, PLEKHA7, PLXDC2, PPP2R2C, PRDM6, PRKG1, PRKN, RAD51B, RFT1, RNF6, RTN4, SAMM50, SEC16B, SENP2, SH2B3, SH3GL3, SLC38A11, SLC4A7, SMARCA4, SNX17, SPATA31H1, SPC24, SRGAP2, STAG1, STARD3, SUGP1, TBXAS1, TCF7L2, TDRD15, TEK, TMEM132D, TOP1, TSEN15, VPS33B, WFS1, ZC3HC1, ZNF512, ZNF648, ZNRF3, ZPR1

Column: 439_2020_2222_MOESM3_ESM.xlsx-Sheet1-Gene; 439_2020_2222_MOESM3_ESM.xlsx-Sheet1-Gene_Symbol
Caption: Supplementary file3 (XLSX 236 kb)
Genes (100): ABCB11, ADCY5, AMZ1, ANK1, ANXA9, APOA5, APOB, ATAD2B, ATG7, ATP1B1, ATXN2, BRCA2, BUD13, C1orf167, CABCOCO1, CABLES1, CELSR2, CENPW, CETP, CLEC2D, CMIP, COLGALT2, DAB2IP, DENND1A, DENND4A, DOCK3, DOCK7, E2F3, EFEMP1, EYA2, FADS1, FOSL2, FTO, GATAD2A, GCKR, GLIS3, GNA12, GPN1, GUCY1A1, HFE, HHIP, HSPB7, HTRA1, IGF1, ILF3, INPP5D, INSR, IPO9, KCNJ16, L3MBTL3, LDLR, LIN28B, LMOD1, LOXL1, LPL, MET, MRAS, MSL2, MTOR, MYRF, NECTIN2, NEO1, NMU, NRXN3, PCSK9, PEPD, PGAP3, PLA2G6, PLEKHA7, PRDM6, PRKN, RAD51B, RFT1, RNF6, SAMM50, SEC16B, SENP2, SH2B3, SH3GL3, SLC4A7, SMARCA4, SNX17, SPATA31H1, SRGAP2, STAG1, STARD3, SUGP1, TBXAS1, TCF7L2, TEK, TMEM132D, TOP1, TSEN15, VPS33B, WFS1, ZC3HC1, ZNF512, ZNF648, ZNRF3, ZPR1

Column: 439_2020_2222_MOESM5_ESM.xlsx-Sheet1-Gene
Caption: Supplementary file5 (XLSX 95 kb)
Genes (116): ABCB11, ADAMTSL1, ADCY5, ANXA9, APOA5, APOB, ATG7, ATP1B1, ATXN2, BRCA2, BUD13, C1orf167, CABCOCO1, CABLES1, CELSR2, CETP, CLEC2D, CMIP, COL2A1, CSMD1, DAB2IP, DAGLA, DCP2, DENND1A, DENND4A, DOCK3, DOCK7, EFEMP1, EYA2, FADS1, FGF12, FOSL2, FTO, GALNT2, GATAD2A, GCKR, GLIS3, GNA12, GUCY1A1, HFE, HHIP, HSPB7, HTRA1, ILF3, INPP5D, INSR, IPO9, IQSEC1, KANK2, KCNJ16, L3MBTL3, LARGE1, LDLR, LIN28B, LINGO1, LMOD1, LOXL1, LPL, MAFF, MAP3K1, MAU2, MECOM, MET, MIER3, MRAS, MSL2, MTOR, MYRF, NCK1, NECTIN2, NEIL2, NEO1, NKX6-3, NMU, NRXN3, PARD3B, PCSK1, PCSK9, PEPD, PGAP3, PLA2G6, PLEKHA7, PLXDC2, PRC1, PRDM6, PRKG1, PRKN, RAD51B, RFT1, RNF6, SAMM50, SEC16B, SENP2, SH2B3, SH3GL3, SLC38A11, SLC4A7, SMARCA4, SNX17, SPATA31H1, SRGAP2, STAG1, STARD3, SUGP1, TBXAS1, TCF7L2, TEK, TMEM132D, TOP1, TSEN15, VPS33B, WFS1, ZC3HC1, ZNF512, ZNRF3, ZPR1

Column: 439_2020_2222_MOESM5_ESM.xlsx-Sheet1-FANTOM5_promoter_genes
Caption: Supplementary file5 (XLSX 95 kb)
Genes (7): APOA5, CETP, H1-6, HHIP, MAP3K1, PLA2G6, TSEN15

Column: 439_2020_2222_MOESM5_ESM.xlsx-Sheet1-FANTOM5_10kb_genes
Caption: Supplementary file5 (XLSX 95 kb)
Genes (34): ANK1, APOA4, APOA5, BUD13, CETP, CMIP, DOCK7, EVI2B, FDFT1, GLIS3, H1-6, HHIP, HMGCR, ITGB3, MAFF, MAP3K1, MIER3, MYRF, NFATC4, PARD3B, PLA2G6, PLEKHA7, PSRC1, SENP2, SETD9, SLC38A11, STARD3, TOMM40, TSEN15, VIM, WFS1, ZNF512, ZNF513, ZPR1

Column: 439_2020_2222_MOESM6_ESM.xlsx-Sheet2-Gene
Caption: Supplementary file6 (XLSX 552 kb)
Genes (30): ATP13A1, CELSR2, CENPW, CETP, DAGLA, DCP2, DR1, EFEMP1, GPAT4, GPN1, HFE, HYKK, IGFBP3, INSR, IPO9, LMOD1, MAFF, MAU2, MCC, MET, MYRF, NLRC5, NRBP1, PARD3B, PFKM, PSRC1, SENP1, SORT1, WFS1, YY1AP1
